Source: Rummagene, which extracts columns of genes from supplementary tables. Genes are given as human symbols even where the study used another organism, and not in the table's order.

Genes (8): TRIM6, GBP4, OCA2, GBP1, IFIT2, FCGR1A, IL1RN, CCL2
Column: fcaf142_supplementary_data.pdf-466-RN7SL587

Genes (10): KDM6B, CROCC2, SHISA4, RNF150, ATP5MJ, PTH2, MAB21L3, PTGDR, HBB, LEFTY1
Column: fcaf142_supplementary_data.pdf-3615-RNU6-

Genes (13): PLXNB3, CCDC187, GALNT9, KCNT1, SULT1B1, CRB2, RGS11, GAS7, C12orf57, CDH15, H4C6, PRDM1, WNT3A
Column: fcaf142_supplementary_data.pdf-4383-ENSG00000131650

Genes (15): CRB2, WNT3A, GAS7, H4C6, PLXNB3, RGS11, CDH15, PRDM1, RARRES2, GALNT9, CCDC187, SLC10A4, KCNT1, SULT1B1, C12orf57
Column: fcaf142_supplementary_data.pdf-4383-KREMEN2

Genes (15): RPS15A, UTF1, CFAP46, CELF4, GSTM3, GFRA3, NFAT5, MUC6, MESP2, PAK2, C2CD4C, ARC, CDHR5, UBQLN2, VSX2
Column: fcaf142_supplementary_data.pdf-5019-ENSG00000205090; fcaf142_supplementary_data.pdf-5019-TMEM240

Genes (7): SACK1E, CABP2, TMEM268, A1BG, SMIM44, ELAPOR1, SYT7
Column: fcaf142_supplementary_data.pdf-5348-ENSG00000279884; fcaf142_supplementary_data.pdf-5348--

Genes (9): H4C13, RPS29, UQCR11, H4C4, NRXN3, H4C6, H4C5, H4C9, CD9
Column: fcaf142_supplementary_data.pdf-5351-ENSG00000171729; fcaf142_supplementary_data.pdf-5351-TMEM51

Genes (16): CEACAM6, TACSTD2, SLC4A10, REEP1, PCOLCE2, COL17A1, DEFA3, B3GALT2, ABCA13, SLC2A5, CRISP3, CAMP, NEBL, INHBA, OLR1, BPI
Column: fcaf142_supplementary_data.pdf-5353-ENSG00000102837; fcaf142_supplementary_data.pdf-5353-OLFM4

Paper: PMC12034459
